Paper: PMC4037571
Gene lists read by software from the paper's tables and supplementary files (Rummagene). Names were converted to human gene symbols, whatever the organism studied; row order is not kept.

Column: BMRI2014-198582.nxml--Gene_symbol; BMRI2014-198582.nxml--Tissue; BMRI2014-198582.nxml--Symbol_gene
Caption: genes were SDHA and ACTB. Stability values and intra/intergroup variations are shown, respectively, in **Table 5**  Stability values of reference candidate genes calculated by the NormFinder software for all tissuesSDHAACTBGAPDHHPRT1YWHAZB2M
Genes (6): ACTB, B2M, GAPDH, HPRT1, SDHA, YWHAZ
